Paper: PMC2597029
Gene lists read by software from the paper's tables and supplementary files (Rummagene). Names were converted to human gene symbols, whatever the organism studied; row order is not kept.

Column: v1.xml-Table_2-Gene
Genes (6): ATRX DAPK1 GNAI1 ID2 PDLIM5 SEMA3C
